Source: Rummagene, which extracts columns of genes from supplementary tables. Genes are given as human symbols even where the study used another organism, and not in the table's order.

Genes (5): CTCF HDAC1 HDAC2 HSF1 ZFTRAF1
Column: Table_1.xlsx-siRNAs-SiRNAs
Caption: as described by Ran et al. (31) with some modifications. Single-guide RNAs (sgRNAs) ( **Supplementary Table 1**)  Click here for additional data file

Paper: PMC8813737
